Paper: PMC5002209
Source: Rummagene, which extracts columns of genes from supplementary tables. Genes are given as human symbols even where the study used another organism, and not in the table's order.

Column: 12879_2016_1776_MOESM3_ESM.docx-0-Blastocystis_sp_ST; 12879_2016_1776_MOESM1_ESM.docx-0-Blastocystis_sp_ST
Genes (5): CD82, CRYBG1, MMP11, SDCBP, ST7
